Gene lists read by software from the paper's tables and supplementary files (Rummagene). Names were converted to human gene symbols, whatever the organism studied; row order is not kept.

Genes (19): ADAMTS10, ADAMTSL2, AGA, AGPS, ALPL, ALX1, ALX3, ALX4, ANKH, ARHGAP31, ARSB, B3GAT3, B4GALT7, BMP1, BMP2, BMPR1B, CA2, CANT1, XCL1
Column: 6678531.f1.docx-0-ACVR1
Caption: For supplementary material file “Table S1”: we collected 224 skeletal dysplasia-related genes as candidate genes of the proband's disease, and we made a list as a supplementary table  Click here for additional data file

Genes (19): ANTXR2, ARSL, CBFB, CCDC8, CDC6, CDH3, CDT1, CHST3, CLCN7, COL10A1, COL11A1, COL11A2, COL1A1, COL1A2, COL2A1, COL9A1, COL9A2, COL9A3, NLRP3
Column: 6678531.f1.docx-0-CASR

Genes (19): CRTAP, CTSA, CTU2, CUL7, CWC27, DHCR24, DHODH, DLL3, DLX3, DLX4, DLX5, DMP1, DOCK6, DYM, DYNC2H1, EBP, EFNB1, EFTUD2, SLC26A2
Column: 6678531.f1.docx-0-COMP

Genes (18): EIF4A3, ENPP1, EP300, ESCO2, EVC, EVC2, EXT1, EXT2, FAM20C, FBN1, FGF23, FGF9, FGFR1, FGFR2, FGFR3, FKBP10, FLNA, FLNB
Column: 6678531.f1.docx-0-EIF2AV3

Genes (20): ANO5, GALNS, GDF3, GDF5, GDF6, GJA1, GLB1, GLI3, GLYATL1, GNAS, GNPAT, GNPTAB, GNPTG, GNS, GPC6, GUSB, GZF1, HES7, HOXA11, MNX1
Column: 6678531.f1.docx-0-FUCA1

Genes (19): AFF3, HOXD13, HPGD, HSPG2, IDS, IDUA, IFITM5, IFT122, IHH, KAT6B, KIF22, KIF7, LBR, LEMD3, LFNG, LGI4, LIFR, LMBR1, P3H1
Column: 6678531.f1.docx-0-HOXA13

Genes (19): LMX1B, LRP5, MAN2B1, MANBA, MATN3, MESP2, MGP, MMP13, MMP2, MMP9, MSX2, NAGLU, NEU1, NIPBL, NOG, NOTCH2, NPR2, NR2E1, NSDHL
Column: 6678531.f1.docx-0-LMNA

Genes (18): ORC1, ORC4, OSTM1, PAPSS2, PCNT, PDE4D, PEX7, PHEX, PLEKHM1, PLOD2, POLR1C, POLR1D, PPIB, PPM1D, PRKAR1A, PTH1R, PTPN11, PYCR1
Column: 6678531.f1.docx-0-OBSL1

Genes (16): GORAB, RBM8A, RECQL4, ROR2, SALL1, SALL4, SBDS, SERPINF1, SERPINH1, SF3B4, SH3BP2, SHH, SHOX, TNFRSF11A, TNFSF11, TRAPPC2
Column: 6678531.f1.docx-0-RAB23

Genes (20): SLC34A3, SMAD4, SMARCAL1, SMC1A, SMC3, SNRPB, SNX3, SOST, SOX9, SUMF1, TBCE, TBX3, TBX4, TBX5, TBXAS1, TCIRG1, TCOF1, TGFB1, TNFRSF11B, TP63
Column: 6678531.f1.docx-0-SLC17A5

Genes (13): AMER1, CCN6, TRAP, TRIP11, TRPS1, TRPV4, TWIST1, TXNL4A, WDR35, WNT3, WNT5A, WNT7A, ZMPSTE24
Column: 6678531.f1.docx-0-TRAIP

Genes (7): COL9A1, EVC, FLNB, GNPTAB, RECQL4, TGFB1, TRPV4
Column: BMRI2021-6678531.nxml--Gene
Caption: a series of skeletal dysplasia causative genes, eight variants were identified in the proband (**Table 2**)  Variants identified by WES in combination with skeletal dysplasia-related gene-filtering in the probandGNPTABTRPV4TGFB1FLNBCOL9A1RECQL4COMPEVC

Paper: PMC7960025
